Paper: PMC8003580
Source: Rummagene, which extracts columns of genes from supplementary tables. Genes are given as human symbols even where the study used another organism, and not in the table's order.

Column: nutrients-13-01000.nxml--GENE_ID; nutrients-13-01000.nxml--Symbol
Caption: ICAM5 were changed by −6.12, −2.75, and −5.77-fold, respectively, comparing tumor to parent cells (**Table 5**)  Gene alteration associated with cell-matrix adhesionITGA2ITGA6ITGB1ICAM1ICAM5
Genes (5): ICAM1 ICAM5 ITGA2 ITGA6 ITGB1
